Source: Rummagene, which extracts columns of genes from supplementary tables. Genes are given as human symbols even where the study used another organism, and not in the table's order.

Genes (9): OLR1, TIMP1, STC1, VEGFA, COL5A2, JAG2, SLCO2A1, SPP1, MSX1
Column: DataSheet_3.xlsx-Sheet1-id
Caption: Click here for additional data file

Paper: PMC9691776
